Paper: PMC6534556
Gene lists read by software from the paper's tables and supplementary files (Rummagene). Names were converted to human gene symbols, whatever the organism studied; row order is not kept.

Column: 41398_2019_485_MOESM2_ESM.xlsx-Sheet1-Gene_dbSNP
Caption: PRSice-2 derived Nagelkerke’s R2 values for a range of SNP p value thresholds from **1**  Supplemental Table 1
Genes (80): MED4 CASS4 PRKCH FAM114A1 MEGF10 SYMPK ERCC1 BLOC1S3 INPP5D DLG2 EFL1 HBEGF GOLGA5 VAC14 SNX31 ABCA7 ASIC2 MADD FERMT2 DPP6 AP2A2 SDC2 NDUFS3 CR1 YDJC RAPGEF2 GRIA1 UNC13C SLC24A4 MYT1L OSBPL10 CELF1 MAGOHB ANKH CYB561 NALF1 CLEC16A ISYNA1 GALNT18 MCF2L SYTL2 SPRR2G POC1B USP50 RABEP1 SGCZ ZCWPW1 DNAH3 RGMA CACNA1C KCTD16 BSPRY GTF3C5 SHANK2 PTK2B MINK1 APOE SLC45A3 CD33 SORL1 ABCE1 L3MBTL4 CACNA1D ADSS2 OTULIN BIN1 OR10K2 CNGB1 CR1L NAV2 EXOC3L2 MS4A4A BAZ1A CLU CCDC102B NRXN1 ZNF638 PTPN21 MOGAT3 SMPDL3B
